Paper: PMC8980069
Source: Rummagene, which extracts columns of genes from supplementary tables. Genes are given as human symbols even where the study used another organism, and not in the table's order.

Column: 41420_2022_967_MOESM1_ESM.docx-0-Unnamed_0
Caption: knockdown(shRNA-ATP6AP2) or control (shRNA-Src) was constructed. Western blot showed about 75–80% knockout efficiency (Fig. **S3**)  supplemental material
Genes (7): TNF, NPPB, GAPDH, MYH7, NPPA, MYH6, IL6
